Gene lists read by software from the paper's tables and supplementary files (Rummagene). Names were converted to human gene symbols, whatever the organism studied; row order is not kept.

Genes (10): BCL2 CCND1 DUSP6 EGFR GPX3 MEST RASSF4 RUNX3 TP53INP1 ZEB1
Column: ceo-2022-00206-suppl2.xlsx-Sheet1-Supplemental_Table_2_Primer_design_for_pyrosequencing
Caption: (Seoul, Korea) using PyroMark Q48 Autoptrep (Qiagen) system. Primers for pyrosequencing are described in **Supplementary Table 2**  Primer design for pyrosequencing

Genes (224): ABCA1 ABCG1 ADCY1 ADORA2B AGTRAP AHNAK2 AK1 AK5 AKAP12 ALDH1A3 ALDH3A2 ANO1 ANPEP ARHGAP22 ARHGDIA ARID3A ASB13 ASTN2 ATRIP BCL2 BRD3 C3orf52 C3orf70 C9orf85 CA2 CADPS2 CAMK2N2 CANT1 CARD19 CBFB CCDC8 CCND1 CEMIP2 CERS2 CHCHD7 CHGB CHSY3 CIBAR1 CITED4 CKB CMBL CORO2B CPEB1 CPXM1 DDN DECR1 DLAT DNER DPYSL3 DUSP1 DUSP6 DYNC1I1 EEIG1 EGFL7 EGFR EIF5A2 ELMO1 EPDR1 ERRFI1 ETV1 ETV4 FAM174C FAM184A FAM43B FBLN5 FBXL16 FBXO33 FERMT1 FGF5 FGFRL1 FLI1 FLRT2 FOXA1 FOXO1 FOXQ1 FRMD3 FTL FZD8 GABBR2 GAD1 GALC GALNT14 GALNT6 GATA3 GHR GLDC GLUD1 GPR19 GTF3C6 HAS3 HERC5 HJURP HMGA1 HOXB7 HSPA4L HTRA1 ICA1 IER2 IRX3 ITGA2 KANK1 KATNB1 KCNK1 KCTD12 KHDRBS3 KLF15 KLHL21 LMBRD2 LPAR1 LRRC34 LRRCC1 LYSMD2 MAFB MANSC1 MARCHF6 MARK1 MDGA2 MECOM MKX MLPH MRAP2 MRPS14 MSI2 MSX1 MTSS1 MYRIP NACC2 NALCN NAV2 NEDD4L NFIL3 NIBAN1 NOTCH1 NPAS2 NPTX1 NPY NR2F2 NR3C2 NTNG1 NTSR1 OPCML OSR1 PACSIN3 PAIP1 PDE12 PHLDA1 PKIA PLAAT1 PLD6 PLXNA2 PLXNA4 PNMA8A POGK PPARG PPDPF PPFIBP2 PPM1A PPP2R2B PRDX6 PRKD1 PRR16 PSMD5 QNG1 QPCT RAI14 RAPGEF5 RAVER1 RGS17 RIPPLY2 RPL31 RTN1 S1PR3 SAMD10 SATB2 SEC16A SFRP1 SH3BGRL2 SKAP2 SLAIN1 SLC16A9 SLC2A8 SLC35A3 SLC35F3 SLC38A1 SLC39A8 SLC6A15 SLC7A2 SNTB1 SOCS4 SOX9 SPRY4 SQOR ST3GAL1 ST8SIA5 STOM TENM4 THBD TM9SF1 TMEM108 TMEM115 TMEM163 TMEM238 TNFRSF11B TOX2 TRIM7 TSEN2 TSHZ3 TWIST2 UBE2E3 VPS37B WNK4 WSCD1 XPOT ZDBF2 ZEB1 ZFP36L1 ZHX2 ZIC2 ZMYND19 ZNF503 ZNF544 ZNF583 ZNF704 ZSCAN18
Column: ceo-2022-00206-suppl4.xlsx-Sheet1-Supplemental_Table_4_Genes_that_have_inverse_correlations_with_hypomethylated_upregulated_genes_in_Nthy_V600E_cells
Caption: had an inverse correlation pattern of promoter hypomethylation and exon upregulation in Nthy/V600E cells (**Supplementary Table 4**)  Genes that had inverse correlations with hypomethylated upregulated genes in Nthy/V600E cells

Genes (692): A4GALT ABCC3 ABCC5 ABCG1 ABHD12 ABHD8 ABRAXAS2 ACAT2 ACKR3 ACOT4 ACTB ADA ADAMTS2 ADAMTS5 ADAMTS7 ADAMTSL4 ADCK2 ADCY9 ADD1 ADD3 AFAP1L2 AFF4 AGAP3 AGFG2 AHDC1 AHNAK AIF1L ALDH2 ALDH4A1 ALDOA ALG10B ANKDD1A ANXA3 AP1M2 AP2M1 AP4E1 APLP1 ARHGEF10 ARHGEF16 ARID1A ARK2N ARL4A ARNT2 ASPHD2 ASS1 ATF3 ATG5 ATOH8 ATOX1 ATP5F1A ATP6V1A ATRN ATXN10 AZIN2 B4GALT1 B4GALT7 BABAM2 BACE2 BBS9 BCAT1 BIN1 BLVRA BMPER BNIP3 BOK BRI3 C11orf68 C14orf132 C17orf100 C1QL1 C1QL4 C1orf159 C7orf57 CABLES2 CABP7 CADM1 CAMTA1 CAND2 CARD10 CASP2 CAST CASZ1 CAV1 CCDC136 CCDC138 CCDC74B CCDC85C CCM2 CCNF CD14 CD276 CD40 CD70 CDC25B CDC42EP5 CDH2 CDK14 CDK5RAP3 CDO1 CELSR2 CENPB CENPV CGN CGNL1 CHAF1B CHCHD10 CHFR CHKA CHLSN CHN1 CHST13 CHST15 CKAP4 CLDN11 CLDN23 CLEC16A CLK3 CNIH2 COL16A1 COL1A1 COL6A1 COL9A2 COMMD4 CORO1A COX17 CPE CPT1B CPT1C CRISPLD2 CRLS1 CSTB CTHRC1 CTNNA1 CTSH CUX1 CXCL16 CXXC5 CYB5R3 CYP1B1 CYP24A1 CYP51A1 CYTL1 DAGLA DBF4 DBI DBNDD1 DDAH2 DDHD2 DDR1 DDX41 DENND11 DGAT1 DGCR2 DIABLO DLK2 DNAJB6 DNAJC4 DNMT3B DOCK2 DPYSL4 DRC11 DSC2 DSP DSTN DTD1 DUSP18 DVL2 DYM DYSF EBF1 EBF4 ECHDC3 EFEMP2 EFHD1 EFNA1 EFNB3 EHBP1L1 EIF4E3 ELOVL2 EML4 ENO2 EPB41L3 EPB41L5 EPHB4 ERBB2 ERBB3 ERI3 ESCO1 ETNK2 ETS2 EXO5 F2R FADS2 FADS3 FAIM FAM110A FAM133B FAM163A FAM234A FAM50B FAM53B FARP1 FASTK FAT4 FBLN1 FBLN2 FBXO2 FBXO6 FDFT1 FGF18 FGFR3 FGFR4 FHOD1 FKBP14 FLNB FLYWCH2 FNDC4 FOXN3 FRMD8 FSTL1 FSTL3 FTH1 FUCA1 FZD9 GAA GALNT11 GCC1 GCHFR GCSH GDF15 GDF6 GDPD5 GFRA1 GGA2 GLI3 GLIS3 GLOD4 GNAI1 GNB2 GNG7 GPRC5C GPRIN2 GPS2 GPX3 GPX7 GRB10 GREB1L GRINA GSTM3 GTF2IRD1 GUSB GYPC H1-0 HAPLN3 HBP1 HDAC7 HDHD2 HDHD5 HES4 HEYL HFE HIP1R HLA-B HMGCR HMGN2 HOMER2 HOOK1 HOXC8 HPSE HSD11B1L HSF2 HSPA2 HSPB1 IDH1 IDH2 IER3 IFFO2 IFI30 IFT25 IFT56 IGFBP3 IGFBP7 IL15 IL6ST INA INHBB INSIG1 INTS12 IRF8 ISL1 ISYNA1 ITGB3 ITGB4 JDP2 JMJD8 JOSD1 JUP KANK2 KATNAL1 KAZN KCNH3 KDM5B KIAA1217 KLC3 KLHDC8B KRABD3 KREMEN2 KRIT1 KRT7 LAYN LBH LCMT2 LEPR LIAT1 LIMK2 LIMS2 LITAF LMO1 LOC728392 LPAR2 LRATD2 LRRC20 LRRC32 LRRC42 LRRC61 LRRN2 LSM5 LYPD1 LYSMD4 LZTS2 MACROH2A1 MACROH2A2 MAD2L2 MAGOH MAL MALL MAP1B MAP1LC3A MAP6D1 MAPK6 MAPRE2 MARCHF3 MARCKSL1 MATN2 MBP MCM7 MCM8 MCOLN3 MDK ME1 MEGF6 MEST MGAT1 MGMT MIER1 MIF MIS12 MKRN1 MLLT11 MMP2 MN1 MOCOS MOXD1 MPST MRAS MRPS6 MRTFB MSRB1 MT1F MT1X MTF2 MTG1 MTMR3 MTSS2 MTUS1 MX1 MXD3 MYADM MYBL2 MYL12A MYL9 MYO1C NADK NANP NARF NCAPG2 NCOA4 NDRG2 NDUFA12 NFIB NGF NICN1 NICOL1 NINL NIPAL3 NMU NPPB NPTN NQO2 NRG1 NRSN2 NSUN5 NT5DC2 NTF3 NUAK1 OBSL1 OCEL1 OCLN OLFML2A OLFML2B OPRL1 P2RX6 P2RY6 P4HA2 PALLD PALM PANX2 PAOX PAPLN PAPSS2 PARP9 PAXX PBX4 PCGF6 PCYOX1L PDGFB PDLIM1 PDPR PDXP PEG10 PER3 PEX6 PFKP PFN1 PGAM1 PGM1 PGRMC2 PHF13 PHLDB1 PIK3CD PIMREG PITPNM1 PKD2 PLA2G15 PLAAT3 PLAC8 PLAGL1 PLBD1 PLCE1 PLEK2 PLEKHA1 PLEKHA2 PLIN2 PLPPR5 PLXNB2 PLXND1 PMP22 PNPLA8 POFUT2 POLR2J PON2 PPCS PPL PPM1E PPP1R12B PPP1R3C PPP3CC PRDX5 PRICKLE1 PRKCZ PRMT6 PRR36 PRR5 PRRT3 PRRX2 PRSS23 PRUNE2 PSMA5 PTEN PTGIS PTH1R PTPN2 PTPRA PTPRE PTPRM PTPRN PXYLP1 PYCARD RAB11FIP1 RAB15 RAB20 RAB31 RAB6B RADIL RALBP1 RAN RAP1GAP RAP1GDS1 RARA RARRES2 RASD2 RASSF4 RASSF7 RBCK1 RBP7 RBPMS2 RBX1 RCOR2 RELL2 RERE RFC4 RGS7 RHEB RHOD RHPN2 RILPL1 RIMKLA RND2 RNF130 RNF144B RNF207 ROR2 RPP25 RPS23 RRAGC RRBP1 RSPH3 RTL6 RUFY1 RUNX3 RYBP S100A10 SACK1H SAMD11 SAMM50 SAP25 SBK1 SCARA3 SCARF2 SCD SCMH1 SCPEP1 SCRN1 SELENOM SELENOO SEPTIN3 SERAC1 SERPINB6 SERPINH1 SGCE SGSM3 SH3BP4 SHANK3 SIDT2 SLC12A8 SLC16A3 SLC22A17 SLC22A5 SLC25A13 SLC25A40 SLC26A11 SLC27A3 SLC29A2 SLC30A3 SLC37A3 SLC38A3 SLC4A11 SLC6A9 SLC75A1 SLC7A5 SLC9D1 SLCO3A1 SLF2 SLFN13 SMAD3 SMAD6 SMAD7 SMARCD3 SMIM1 SMO SNRPB2 SNTA1 SNX5 SNX7 SOX12 SPIDR SPINT2 SPIRE1 SPNS1 SREBF1 SRI SSBP2 SSPN STARD10 STC2 STK25 STMND1 STOX2 STXBP2 SULF2 SUN1 SUSD3 SYT11 TAX1BP1 TBCA TCEA2 TDG TEAD3 TECPR1 TEF TENT5B TES TESK1 TET1 TFAP2A TFIP11 TIGD7 TIMM8B TM7SF2 TMEM107 TMEM120A TMEM134 TMEM14A TMEM222 TMEM256 TMEM45A TMEM8B TMEM91 TMEM97 TMSB10 TNFRSF19 TP53BP1 TP53I11 TP53INP1 TPM1 TPM2 TRABD TSPAN9 TSTD1 TTC39C TUB TUBA4A TUBB2A TUBB2B TUBB6 TWSG1 UBE2F UBE2H UBE2L6 UBE4B UBXN2A UNC45A UPP1 UQCRC1 UQCRQ URGCP USP46 VANGL2 VASH1 VASH2 VASN VEGFB VGF VGLL2 VPS28 WDR33 WDR91 WNT5A WTIP WWC1 XPNPEP1 XRN2 YBX2 ZBTB42 ZBTB46 ZBTB48 ZC3H12A ZC3HC1 ZFP3 ZFP90 ZFYVE16 ZMYM5 ZNF133 ZNF280B ZNF32 ZNF362 ZNF395 ZNF467 ZNF514 ZNF580 ZNF775 ZNF789
Column: ceo-2022-00206-suppl3.xlsx-Sheet1-Supplemental_Table_3_Genes_that_have_inverse_correlation_with_hypermethylated_downregulated_genes_in_Nthy_V600E_cells
Caption: genes showed an inverse correlation pattern (promoter hypermethylation with exonic downregulation) in Nthy/V600E cells (**Supplementary Table 3**)  Genes that had inverse correlations with hypermethylated downregulated genes in Nthy/V600E cells

Genes (11): BCL2 CCND1 DUSP6 EGFR GPX3 MEST PTEN RASSF4 RUNX3 TP53INP1 ZEB1
Column: ceo-2022-00206-suppl1.xlsx-Sheet1-Supplemental_Table_1_Sequences_of_primers_used_for_quantitative_real-time_polymerase_chain_reaction
Caption: of the housekeeping gene ACTB (beta-actin). The primer sequences for qRT-PCR are described in **Supplementary Table 1**  Sequences of primers used for quantitative real-time polymerase chain reaction (qRT-PCR)

Genes (690): A4GALT ABCC3 ABCC5 ABCG1 ABHD12 ABHD8 ABRAXAS2 ACAT2 ACKR3 ACOT4 ACTB ADA ADAMTS2 ADAMTS5 ADAMTS7 ADAMTSL4 ADCK2 ADCY9 ADD1 ADD3 AFAP1L2 AFF4 AGAP3 AGFG2 AHDC1 AHNAK AIF1L ALDH2 ALDH4A1 ALDOA ALG10B ANKDD1A ANXA3 AP1M2 AP2M1 AP4E1 APLP1 ARHGEF10 ARHGEF16 ARID1A ARK2N ARL4A ARNT2 ASPHD2 ASS1 ATF3 ATG5 ATOH8 ATOX1 ATP5F1A ATP6V1A ATRN ATXN10 AZIN2 B4GALT1 B4GALT7 BABAM2 BACE2 BBS9 BCAT1 BIN1 BLVRA BMPER BNIP3 BOK BRI3 C11orf68 C14orf132 C17orf100 C1QL1 C1QL4 C1orf159 C7orf57 CABLES2 CABP7 CADM1 CAMTA1 CAND2 CARD10 CASP2 CAST CASZ1 CAV1 CCDC136 CCDC138 CCDC74B CCDC85C CCM2 CCNF CD14 CD276 CD40 CD70 CDC25B CDC42EP5 CDH2 CDK14 CDK5RAP3 CDO1 CELSR2 CENPB CENPV CGN CGNL1 CHAF1B CHCHD10 CHFR CHKA CHLSN CHN1 CHST13 CHST15 CKAP4 CLDN11 CLDN23 CLEC16A CLK3 CNIH2 COL16A1 COL1A1 COL6A1 COL9A2 COMMD4 CORO1A COX17 CPE CPT1B CPT1C CRISPLD2 CRLS1 CSTB CTHRC1 CTNNA1 CTSH CUX1 CXCL16 CXXC5 CYB5R3 CYP1B1 CYP24A1 CYP51A1 CYTL1 DAGLA DBF4 DBI DBNDD1 DDAH2 DDHD2 DDR1 DDX41 DENND11 DGAT1 DGCR2 DIABLO DLK2 DNAJB6 DNAJC4 DNMT3B DOCK2 DPYSL4 DRC11 DSC2 DSP DSTN DTD1 DUSP18 DVL2 DYM DYSF EBF1 EBF4 ECHDC3 EFEMP2 EFHD1 EFNA1 EFNB3 EHBP1L1 EIF4E3 ELOVL2 EML4 ENO2 EPB41L3 EPB41L5 EPHB4 ERBB2 ERBB3 ERI3 ESCO1 ETNK2 ETS2 EXO5 F2R FADS2 FADS3 FAIM FAM110A FAM133B FAM163A FAM234A FAM50B FAM53B FARP1 FASTK FAT4 FBLN1 FBLN2 FBXO2 FBXO6 FDFT1 FGF18 FGFR3 FGFR4 FHOD1 FKBP14 FLNB FLYWCH2 FNDC4 FOXN3 FRMD8 FSTL1 FSTL3 FTH1 FUCA1 FZD9 GAA GALNT11 GCC1 GCHFR GCSH GDF15 GDF6 GDPD5 GFRA1 GGA2 GLI3 GLIS3 GLOD4 GNAI1 GNB2 GNG7 GPRC5C GPRIN2 GPS2 GPX3 GPX7 GRB10 GREB1L GRINA GSTM3 GTF2IRD1 GUSB GYPC H1-0 HAPLN3 HBP1 HDAC7 HDHD2 HDHD5 HES4 HEYL HFE HIP1R HLA-B HMGCR HMGN2 HOMER2 HOOK1 HOXC8 HPSE HSD11B1L HSF2 HSPA2 HSPB1 IDH1 IDH2 IER3 IFFO2 IFI30 IFT25 IFT56 IGFBP3 IGFBP7 IL15 IL6ST INA INHBB INSIG1 INTS12 IRF8 ISL1 ISYNA1 ITGB3 ITGB4 JDP2 JMJD8 JOSD1 JUP KANK2 KATNAL1 KAZN KCNH3 KDM5B KIAA1217 KLC3 KLHDC8B KRABD3 KREMEN2 KRIT1 KRT7 LAYN LBH LCMT2 LEPR LIAT1 LIMK2 LIMS2 LITAF LMO1 LOC728392 LPAR2 LRATD2 LRRC20 LRRC32 LRRC42 LRRC61 LRRN2 LSM5 LYPD1 LYSMD4 LZTS2 MACROH2A1 MACROH2A2 MAD2L2 MAGOH MAL MALL MAP1B MAP1LC3A MAP6D1 MAPK6 MAPRE2 MARCKSL1 MATN2 MBP MCM7 MCM8 MCOLN3 MDK ME1 MEGF6 MEST MGAT1 MGMT MIER1 MIF MIS12 MKRN1 MLLT11 MMP2 MN1 MOCOS MOXD1 MPST MRAS MRPS6 MRTFB MSRB1 MT1F MT1X MTF2 MTG1 MTMR3 MTSS2 MTUS1 MX1 MXD3 MYADM MYBL2 MYL12A MYL9 MYO1C NADK NANP NARF NCAPG2 NCOA4 NDRG2 NDUFA12 NFIB NGF NICN1 NICOL1 NINL NIPAL3 NMU NPPB NPTN NQO2 NRG1 NRSN2 NSUN5 NT5DC2 NTF3 NUAK1 OBSL1 OCEL1 OCLN OLFML2A OLFML2B OPRL1 P2RX6 P2RY6 P4HA2 PALLD PALM PANX2 PAOX PAPLN PAPSS2 PARP9 PAXX PBX4 PCGF6 PCYOX1L PDGFB PDLIM1 PDPR PDXP PEG10 PER3 PEX6 PFKP PFN1 PGAM1 PGM1 PGRMC2 PHF13 PHLDB1 PIK3CD PIMREG PITPNM1 PKD2 PLA2G15 PLAAT3 PLAC8 PLAGL1 PLBD1 PLCE1 PLEK2 PLEKHA1 PLEKHA2 PLIN2 PLPPR5 PLXNB2 PLXND1 PMP22 PNPLA8 POFUT2 POLR2J PON2 PPCS PPL PPM1E PPP1R12B PPP1R3C PPP3CC PRDX5 PRICKLE1 PRKCZ PRMT6 PRR36 PRR5 PRRT3 PRRX2 PRSS23 PRUNE2 PSMA5 PTEN PTGIS PTH1R PTPN2 PTPRA PTPRE PTPRM PTPRN PXYLP1 PYCARD RAB11FIP1 RAB15 RAB20 RAB31 RAB6B RADIL RALBP1 RAN RAP1GAP RAP1GDS1 RARA RARRES2 RASD2 RASSF4 RASSF7 RBCK1 RBP7 RBPMS2 RBX1 RCOR2 RELL2 RERE RFC4 RGS7 RHEB RHOD RHPN2 RILPL1 RIMKLA RND2 RNF130 RNF144B RNF207 ROR2 RPP25 RPS23 RRAGC RRBP1 RSPH3 RTL6 RUFY1 RUNX3 RYBP S100A10 SACK1H SAMD11 SAMM50 SAP25 SBK1 SCARA3 SCARF2 SCD SCMH1 SCPEP1 SCRN1 SELENOM SELENOO SERAC1 SERPINB6 SERPINH1 SGCE SGSM3 SH3BP4 SHANK3 SIDT2 SLC12A8 SLC16A3 SLC22A17 SLC22A5 SLC25A13 SLC25A40 SLC26A11 SLC27A3 SLC29A2 SLC30A3 SLC37A3 SLC38A3 SLC4A11 SLC6A9 SLC75A1 SLC7A5 SLC9D1 SLCO3A1 SLF2 SLFN13 SMAD3 SMAD6 SMAD7 SMARCD3 SMIM1 SMO SNRPB2 SNTA1 SNX5 SNX7 SOX12 SPIDR SPINT2 SPIRE1 SPNS1 SREBF1 SRI SSBP2 SSPN STARD10 STC2 STK25 STMND1 STOX2 STXBP2 SULF2 SUN1 SUSD3 SYT11 TAX1BP1 TBCA TCEA2 TDG TEAD3 TECPR1 TEF TENT5B TES TESK1 TET1 TFAP2A TFIP11 TIGD7 TIMM8B TM7SF2 TMEM107 TMEM120A TMEM134 TMEM14A TMEM222 TMEM256 TMEM45A TMEM8B TMEM91 TMEM97 TMSB10 TNFRSF19 TP53BP1 TP53I11 TP53INP1 TPM1 TPM2 TRABD TSPAN9 TSTD1 TTC39C TUB TUBA4A TUBB2A TUBB2B TUBB6 TWSG1 UBE2F UBE2H UBE2L6 UBE4B UBXN2A UNC45A UPP1 UQCRC1 UQCRQ URGCP USP46 VANGL2 VASH1 VASH2 VASN VEGFB VGF VGLL2 VPS28 WDR33 WDR91 WNT5A WTIP WWC1 XPNPEP1 XRN2 YBX2 ZBTB42 ZBTB46 ZBTB48 ZC3H12A ZC3HC1 ZFP3 ZFP90 ZFYVE16 ZMYM5 ZNF133 ZNF280B ZNF32 ZNF362 ZNF395 ZNF467 ZNF514 ZNF580 ZNF775 ZNF789
Column: ceo-2022-00206-suppl5.xlsx-Sheet1-Suppelmental_Table_5_Validation_of_the_inverse_correlation_patterns_of_924_genes_in_Nthy_V600E_cells_and_TCGA_PTC_tissue_with_BRAF_mutation
Caption: BRAFV600E mutation. Details of the TCGA validation results for 924 genes are described in **Supplementary Table 5**  Validation of the inverse correlation patterns of 924 genes in Nthy/V600E cells and The Cancer Genome Atlas papillary thyroid carcinoma (TCGA PTC) tissue with the BRAF mutation

Genes (223): ABCA1 ABCG1 ADCY1 ADORA2B AGTRAP AHNAK2 AK1 AK5 AKAP12 ALDH1A3 ALDH3A2 ANO1 ANPEP ARHGAP22 ARHGDIA ARID3A ASB13 ASTN2 ATRIP BCL2 BRD3 C3orf52 C3orf70 C9orf85 CA2 CADPS2 CAMK2N2 CANT1 CARD19 CBFB CCDC8 CCND1 CEMIP2 CERS2 CHCHD7 CHGB CHSY3 CIBAR1 CITED4 CKB CMBL CORO2B CPEB1 CPXM1 DDN DECR1 DLAT DNER DPYSL3 DUSP1 DUSP6 DYNC1I1 EEIG1 EGFL7 EGFR EIF5A2 ELMO1 EPDR1 ERRFI1 ETV1 ETV4 FAM174C FAM184A FAM43B FBLN5 FBXL16 FBXO33 FERMT1 FGF5 FGFRL1 FLI1 FLRT2 FOXA1 FOXO1 FOXQ1 FRMD3 FTL FZD8 GABBR2 GAD1 GALC GALNT14 GALNT6 GATA3 GHR GLDC GLUD1 GPR19 GTF3C6 HAS3 HERC5 HJURP HMGA1 HOXB7 HSPA4L HTRA1 ICA1 IER2 IRX3 ITGA2 KANK1 KATNB1 KCNK1 KCTD12 KHDRBS3 KLF15 KLHL21 LMBRD2 LPAR1 LRRC34 LRRCC1 LYSMD2 MAFB MANSC1 MARK1 MDGA2 MECOM MKX MLPH MRAP2 MRPS14 MSI2 MSX1 MTSS1 MYRIP NACC2 NALCN NAV2 NEDD4L NFIL3 NIBAN1 NOTCH1 NPAS2 NPTX1 NPY NR2F2 NR3C2 NTNG1 NTSR1 OPCML OSR1 PACSIN3 PAIP1 PDE12 PHLDA1 PKIA PLAAT1 PLD6 PLXNA2 PLXNA4 PNMA8A POGK PPARG PPDPF PPFIBP2 PPM1A PPP2R2B PRDX6 PRKD1 PRR16 PSMD5 QNG1 QPCT RAI14 RAPGEF5 RAVER1 RGS17 RIPPLY2 RPL31 RTN1 S1PR3 SAMD10 SATB2 SEC16A SFRP1 SH3BGRL2 SKAP2 SLAIN1 SLC16A9 SLC2A8 SLC35A3 SLC35F3 SLC38A1 SLC39A8 SLC6A15 SLC7A2 SNTB1 SOCS4 SOX9 SPRY4 SQOR ST3GAL1 ST8SIA5 STOM TENM4 THBD TM9SF1 TMEM108 TMEM115 TMEM163 TMEM238 TNFRSF11B TOX2 TRIM7 TSEN2 TSHZ3 TWIST2 UBE2E3 VPS37B WNK4 WSCD1 XPOT ZDBF2 ZEB1 ZFP36L1 ZHX2 ZIC2 ZMYND19 ZNF503 ZNF544 ZNF583 ZNF704 ZSCAN18
Column: ceo-2022-00206-suppl5.xlsx-Sheet1-Unnamed_2

Paper: PMC9441509
